Source: Rummagene, which extracts columns of genes from supplementary tables. Genes are given as human symbols even where the study used another organism, and not in the table's order.

Genes (12): TBL1XR1 C9 C6 C4A C2 SUPT20H C5 C3 C7 PLAC8 BBS9 C12orf57
Column: DataSheet_1.docx-0-Control
Caption: recently (4, 5, 25–28) and are reported in other forms in Table 1 , **Supplementary Tables 1**  Click here for additional data file

Paper: PMC8904351
